Paper: PMC12637038
Source: Rummagene, which extracts columns of genes from supplementary tables. Genes are given as human symbols even where the study used another organism, and not in the table's order.

Column: peerj-13-20262-s003.txt--gene
Genes (1133): VWA8, NME6, FUNDC2, CARS2, DNAJC30, SLC25A44, IMMP1L, MAVS, MT-ND4L, RPUSD4, ACAD11, RDH14, SLC25A46, AIFM3, MPC1L, TAMM41, SERHL2, CPT1A, STARD7, MTRFR, MIEF1, ABCB8, COQ8A, TIMM50, SLC25A33, TOMM40L, IARS2, PYCR2, ACAA2, APOO, FABP1, TWNK, THG1L, ARG2, ALDH4A1, BCL2L11, POLQ, MIEF2, RCC1L, LACTB2, RTN4IP1, ACOD1, ISOC2, MRPL15, NDUFS4, PREPL, NDUFA3, MDH2, SUCLG1, DIABLO, DCAKD, MT-ND1, SEPTIN4, GDAP1, NDUFS3, PDSS1, MTFMT, MMADHC, MTFR1, ECI1, MTHFD2, MTHFD1L, PLSCR3, PLPBP, TMEM143, MRPL20, PTGES2, NRDC, OXCT1, METTL15, PC, HEMK1, GLS, VPS13D, DUS2, METAP1D, FTMT, ANTKMT, ALKBH1, SLIRP, TRMT10C, NLN, HTRA2, PET117, HTATIP2, PNPT1, TSFM, MRPL12, PRORP, IDH2, HSD17B8, COX10, NDUFA2, CYP27B1, ACSF3, ATAD3B, PCBD2, HADHB, CISD3, PGAM5, BCS1L, BLOC1S1, DMAC2, MT-ATP6, PTRH1, DNLZ, ENDOG, SAMM50, BCL2A1, DNAJA3, ABCB7, AARS2, PCCA, MRPS23, TIMM22, SLC25A29, MRPS25, ACADL, UQCRH, RMND1, COX8C, NDUFB4, ARMCX6, NOA1, MCCC1, MRPS18C, MPV17, MFF, FLAD1, MRPS28, PIF1, COA3, GSTZ1, MARS2, SLC25A25, NDUFA9, COX6B1, ETFDH, COX7A2, GRHPR, COMT, NDUFC2, GTPBP6, LONP1, COQ4, ABAT, HAO2, BCL2L1, HMGCL, CKMT1A, MRPL17, MTERF3, ACACA, COX18, MT-ND5, BNIP3, ETHE1, ABCA9, SLC25A18, CYB5R3, VDAC1, ISCU, ABCD1, MRPS33, CROT, CHCHD2, MRPL22, YARS2, COX5B, RFK, MRPL44, SDHC, IFI27, NSUN3, ACAD9, NUDT19, NTHL1, PTCD3, AMACR, NDUFB10, MTIF3, MCCD1, TRNT1, ME3, SLC25A14, FASTK, QDPR, ARMCX2, ETFRF1, ANGEL2, DHRS1, LYRM9, CYCS, CMPK2, POLG, COX7B2, GRPEL2, RIDA, ATP5MC2, EXOG, ECHDC1, CA5A, HSD17B4, CKMT1B, COASY, GARS1, ATP5MF-PTCD1, UQCRFS1, OTC, PLGRKT, CEP89, TCAIM, SLC25A15, AGK, SELENOO, IDI1, MRPS10, MRPL37, COX6C, COX7A1, NDUFS1, MRRF, HADH, DAP3, COA6, MRPS16, OXR1, UQCC3, TIMM44, OSBPL1A, MTHFD2L, ATAD3A, ABCD2, ATP5MC1, SND1, TMEM70, C8orf82, FASTKD5, ATPAF1, COX7A2L, TFB2M, TXNRD1, CMC1, FASTKD3, SLC25A35, NIF3L1, SLC25A48, AUH, ATP5MF, GFM1, LDHB, CPOX, ACSM1, PARK7, NDUFA12, LAP3, PDP2, AMT, NDUFB5, SPRYD4, MTG2, LYRM1, IMMT, BCKDHB, MMAA, MRPL47, GSTK1, AIFM1, GLRX2, MRPL1, DMAC1, GPAM, GRPEL1, DHRS7B, COA5, MTG1, PISD, MRPS15, DBT, NDUFB7, NUDT9, MCUB, MCCC2, TDRKH, C1QBP, MRPS9, MISO1, MTARC2, MCEE, MRPL43, MRPS14, NDUFA13, SLC25A38, ALDH18A1, DGUOK, TIMCC, CSKMT, SMIM20, NDUFS8, UQCRC1, HAGH, MIX23, ECSIT, NDUFAF2, LIG3, MTHFS, MRPL13, AK2, TFAM, TFB1M, SLC25A52, UQCRQ, CHCHD5, METTL4, MTERF1, NDUFAF6, PIGBOS1, CASP8, METTL17, GTPBP3, LYRM2, MRPL21, PICK1, MRPL53, MRPL49, ACAD10, STYXL1, COX17, DUT, ADHFE1, TRIAP1, SLC25A22, GATC, GPT2, DARS2, CRAT, FASTKD2, TRMT5, ACSS3, SUGCT, ASPNAT, DHRS4, PDHB, TMEM186, DNA2, ACOT7, BCL2L13, MT-ATP8, MRPL23, OGG1, SQOR, LETM2, SLC25A31, PARL, DLAT, MRPL9, UQCR10, FASN, TARS2, MPV17L2, PDP1, SLC25A36, ACSL1, NDUFB3, C6orf136, MCU, NEU4, FDPS, SLC25A1, ATP5ME, ABCD3, UQCC2, UQCRC2, CPS1, SDHB, CDK5RAP1, RNASEH1, GPAT2, MAOB, HADHA, COX4I1, COMTD1, MTFR1L, PDHA1, LACTB, VDAC3, OCIAD1, TOMM20L, ABHD10, ATP5PB, METTL8, MRPS22, CLPB, PPTC7, MRPS2, CYB5B, SUOX, MUTYH, PNPO, TOMM70, SLC25A26, CBR4, PNPLA8, ARF5, SSBP1, MRPL51, MICU3, AGPAT4, BOLA3, NT5M, MGARP, SLC25A6, SNAP29, MRPL3, TIMM21, MRPS18B, PEX11B, COX7B, CASP3, COA7, NUBPL, MRPL35, ACSM2A, DNAJC19, MRPL27, SPATA20, FXN, DHRS2, TXN2, MIGA2, NDUFA5, ALAS1, ACSM3, NSUN4, HIBADH, AGXT, MPC1, RPIA, SLC25A13, PRKACA, CCDC51, MFN1, RAB5IF, BAK1, PRELID1, COX6A2, SDSL, MGST1, MTFR2, ATP5F1A, HSDL2, DDX28, SDR39U1, OSGEPL1, PMAIP1, DLD, SPATA19, GCSH, SLC25A43, DBI, NGRN, SHMT2, MT-CO2, SYNJ2BP, TXNRD2, ACSM5, MTX1, AGMAT, TST, SLC25A23, TMEM14C, ACACB, SCO1, TSTD1, AK3, FAM185A, NIPSNAP2, MRPL14, MPST, PNKD, FBXL4, AIFM2, BNIP3L, IDH3B, NME3, PDHX, COXFA4, MRPL10, ALDH1L2, ATP23, MRPS5, SLC25A45, COQ6, HSPE1, PLD6, PPM1K, ATP5F1B, PMPCA, NAGS, FAHD2A, COX4I2, CASP9, AFG1L, MRPL57, ARMCX1, APOOL, COX19, TRMU, SLC25A12, NIPSNAP3A, SPTLC2, EXD2, POLB, CHPT1, HTD2, ME2, PRDX3, NDUFS6, MTX3, CKMT2, OXCT2, AKR7A2, TRMT61B, GLS2, NFU1, YRDC, SIRT3, TIMM17A, MRPS35, MRPL40, LIPT1, EHHADH, MRPL36, TMEM205, NDUFA10, YBEY, CLPP, TIMM10B, PITRM1, ATPAF2, SLC25A20, IVD, SLC8B1, MRPL42, PDE2A, MIGA1, SLC25A4, CMC4, MRPL46, UQCC1, ATPSCKMT, XPNPEP3, AHCYL1, GPD2, SOD1, CHCHD7, LARS2, HSCB, HSD17B10, MRPS34, GATB, IMMP2L, PRELID2, MRPL45, SLC25A41, ECHS1, CLPX, PXMP4, NADK2, CA5B, PUS1, FAM162A, SPG7, GPX1, COQ10B, NDUFA8, SARS2, MRPS7, DNAJC4, FPGS, BOLA1, SLC25A47, FHIT, RECQL4, MRPL28, PAICS, ATP5PO, CYP24A1, SLC25A28, DNAJC28, SUCLG2, ACADM, PTGR3, ATP5MG, RMDN3, QRSL1, LYRM4, ATP5F1E, MOCS1, SLC25A53, ALDH5A1, COQ9, FDX1, STOM, OXLD1, MRPS30, SFXN4, ARL2, SPHK2, BOK, ATP5PF, BCO2, BDH1, KARS1, FKBP10, PDPR, PCK2, HDHD5, MRPL39, PHYH, ABCB6, CBR3, ATP5MJ, PET100, CHDH, SLC25A37, MSRB3, TRIT1, TIMM8A, PRODH2, SDHAF2, PRXL2A, CS, FAHD1, EPHX2, ABHD11, NDUFAB1, MRM2, SETD9, ACAT1, MICOS13, PTRH2, CHCHD1, NDUFV1, PDK4, RPUSD3, POLDIP2, PRIMPOL, ABCB10, GLUD2, C2orf69, DHODH, ETFBKMT, PPOX, PDE12, CMC2, SUCLA2, SPR, SMDT1, ALKBH7, GATM, NDUFV3, ATP5MK, TEFM, COX8A, PANK2, MRPS11, SLC25A10, LETMD1, UCP3, MRPL16, ADCK1, ELAC2, MRPS12, DMPK, MCAT, CRLS1, PRKN, FARS2, TSPO, SERAC1, SMIM8, ACAD8, MGST3, KYAT3, SCP2, HOGA1, HSPD1, PRELID3B, USP30, ATP5F1D, NUDT5, MIMS2, REXO2, TRUB2, MT-CO1, TOP3A, NDUFAF5, QTRT1, TMEM126A, ACAA1, MTIF2, PYURF, STOML2, STAR, MAIP1, HARS2, SIRT5, MRPL55, SDHA, HSPA9, SURF1, GLRX5, MRPL19, UQCRB, OXNAD1, COXFA4L3, MGME1, ECH1, NIPSNAP3B, MTERF2, MRPL2, MCRIP2, PYCR1, AFG3L2, C15orf61, UCP2, AKR1B10, SPIRE1, GLYCTK, TIMM10, MRPL4, SIRT4, HCCS, PRSS35, ARMCX3, EARS2, ACSM4, NDUFV2, SLC25A3, ETFB, ALDH1B1, MRS2, STX17, ACSF2, SLC25A16, CHCHD4, NDUFS7, MRPL48, COX14, PINK1, TMEM177, SLC25A27, SLC25A21, UQCC4, CPT1C, WARS2, SLC25A42, ALDH3A2, CCDC127, NIPSNAP1, AURKAIP1, NLRX1, EFHD1, RHOT2, MT-ND4, MTO1, NDUFB9, ATP5IF1, PDHA2, ALAS2, MT-ND2, ADCK5, MRPL24, NUDT6, GCDH, TUFM, NDUFC1, MMAB, NMNAT3, OCIAD2, COQ7, DNAJC15, MECR, HINT2, MIPEP, PRDX4, TOMM22, AK4, AGXT2, MRM1, CYP11B1, GADD45GIP1, HDHD3, NME4, COQ5, CISD1, L2HGDH, PUSL1, SFXN3, COA4, DELE1, MRPL32, SLC25A5, BCAT2, TK2, GRSF1, ARMC10, GLUD1, NT5DC2, PDSS2, THEM5, MPC2, LYPLA1, CLYBL, HIGD2A, TIMM9, LDHD, MCUR1, CHCHD3, BCL2L2, SLC25A24, ACOT9, ACSL6, CPT1B, BID, CHCHD6, PGS1, MTCH2, SLC25A19, HIGD1A, ALDH9A1, AKAP10, SFXN2, FMC1, TMEM65, PDK3, SCO2, NUDT2, HMGCS2, DGLUCY, TIMM17B, DNM1L, OXSM, ACCS, TACO1, CRY1, BAD, LRPPRC, TTC19, GUF1, FDX2, GHITM, NAXE, SLC25A11, TRMT1, CCDC90B, MRPL18, SUPV3L1, SFXN1, ECHDC2, ADCK2, MRPS26, TOMM34, MICU1, BIK, NSUN2, FDXR, NDUFAF3, COX20, COX7C, COA8, NAXD, PAM16, RSAD1, YME1L1, SDHD, MT-ND3, HINT3, MTRES1, MRPL54, APEX1, MFN2, NDUFAF1, COQ10A, MLYCD, MMUT, OMA1, NDUFB8, SLC25A34, GUK1, MRPL34, AGPAT5, GPX4, MACROD1, KGD4, GLOD4, MT-CYB, MCL1, NDUFB2, MRPS21, MYO19, NDUFS2, KMO, OAT, TOMM6, CAT, FTH1, COX5A, ATP5MC3, GATD3, DHTKD1, METTL5, HSDL1, ATP5PD, NT5DC3, FH, BCKDHA, TIMMDC1, ETFA, PPIF, PMPCB, MPV17L, HINT1, NDUFB11, GOLPH3, COQ2, DHX30, MRPL11, PRDX6, NNT, FIS1, ATP5F1C, PRODH, NDUFAF7, ACLY, BPHL, FECH, C5orf63, COX11, RBFA, SPHKAP, SDHAF1, RAB24, DLST, ROMO1, SOD2, MRM3, TRAP1, PHB2, NDUFS5, PRELID3A, ADCY10, SLC25A32, POLG2, AKAP1, NIT1, ACP6, RHOT1, MICOS10, RMDN1, ACADVL, TIMM23, NDUFA11, PARS2, CPT2, FKBP8, POLRMT, ECHDC3, ACADSB, LIAS, IDH3G, ALDH2, TRMT2B, TMEM11, NARS2, MAOA, SARDH, MRPS17, SLC25A51, TOMM7, UNG, MRPL52, PHB1, OGDH, DCXR, MRPS18A, MIMS1, COX15, MT-ND6, MTARC1, COQ8B, IDH3A, PDK2, GSR, OPA1, HEBP1, TOMM5, RDH13, ALDH6A1, TOMM20, CYP11A1, PRDX2, NBR1, BCKDK, LIPT2, MALSU1, GCAT, COX6A1, FUNDC1, MUL1, ACO2, ERAL1, ISCA2, MRPS6, OGDHL, NDUFB1, CYC1, TIMM13, ACOT13, MRPL33, ACADS, NOCT, PTCD1, THNSL1, COA1, SDHAF3, PTPMT1, AADAT, MTERF4, OXA1L, ACOT2, UCP1, RARS2, ALDH1L1, MSRB2, NDUFB6, ECI2, MSRA, FOXRED1, MRPL58, MTX2, PXMP2, CYP27A1, PRDX5, MRPL30, LYRM7, MRPS27, TMLHE, BCL2L10, NDUFA6, SFXN5, BBC3, GOT2, COX16, MRPL41, GLDC, COX6B2, ALDH7A1, NFS1, TIMM29, PABPC5, GFM2, HPDL, GLYAT, NIT2, VDAC2, SLC25A30, DNAJC11, ACSS1, NDUFAF8, CRYZ, ACOT11, IBA57, LYPLAL1, TOP1MT, MICU2, TOMM40, VARS2, COQ3, UQCR11, MTFP1, MRPS24, DECR1, ATAD1, D2HGDH, ISCA1, RTL10, FASTKD4, ACSM2B, DMGDH, MYG1, BCL2, MTRF1, NUDT8, LDHAL6B, MTCH1, OPA3, SLC25A39, PPA2, DTYMK, SLC25A40, SLC30A9, LETM1, MRPL38, BAX, FASTKD1, CYP11B2, THEM4, DMAC2L, AASS, IDE, GTPBP10, TIMM8B, PCCB, MARCHF5, NDUFA7, CHCHD10, NDUFAF4, MT-CO3, GFER, HIBCH, NDUFA1, MTRF1L, SDHAF4, NUDT13, PDF, TMEM126B, PDK1, MRPL50, MRPS31, PTCD2, MTPAP

Column: peerj-13-20262-s006.docx-1-Gene
Genes (5): MT-ND1, MTFR2, TERT, SFXN1, CPS1

Column: peerj-13-20262-s008.pdf-0-Gene
Genes (14): AGMAT, CYP27A1, MTFR2, BIK, MAOB, MTHFD2, TXNRD1, MYO19, BCL2L10, CPS1, PAICS, POLQ, CYP24A1, SFXN1
